Gene lists read by software from the paper's tables and supplementary files (Rummagene). Names were converted to human gene symbols, whatever the organism studied; row order is not kept.

Genes (11): AKT2, ARHGAP15, COQ8A, LCTL, PCBD1, PGLYRP3, S100A9, SHKBP1, SMAD6, SRPK2, TRIP6
Column: main.nxml-Table_4-name

Genes (363): ABCA7, ABHD4, ACHE, ACKR5, ACTMAP, ADAMTS13, ADAMTSL2, ADRA1D, AJUBA, AK8, AKT2, ANKRD28, ANKRD52, ANKS6, ANXA7, AP1S1, AP4M1, APOF, ARHGAP15, ARHGAP45, ARNT, ARRB1, ARSI, ATP5F1D, ATP5MK, ATXN7L1, AVP, AZGP1, B3GLCT, BARHL1, BAZ2A, BBS10, BICD1, BLVRB, BRCA2, BSG, BTD, C10orf105, C14orf93, C19orf47, C2CD4C, C5, C9orf72, CACFD1, CACNA1E, CAMK2A, CAMK2G, CAMTA2, CCNP, CD74, CDC27, CDC34, CDH24, CDK2, CDX1, CEL, CFAP70, CFAP77, CHCHD1, CHD3, CHRDL2, CHTOP, CIMAP1D, CNN2, CNOT6, CNPY4, CNTROB, COL26A1, COL5A1, COPS6, COQ10A, COQ8A, COQ8B, CREB3L4, CREB5, CRTC2, CTSS, CYGB, CYP2B6, CYP2F1, DDRGK1, DDX31, DEDD2, DENND4B, DGKA, DLG2, DNAAF9, DNAJC9, DNM1L, DTX2, ECD, EFCAB13, EFCAB3, EFNA2, ENO3, EPHB4, ERBB3, ERICH4, ESYT1, FAM149B1, FAM174C, FCN2, FGD4, FGF22, FLT4, FSTL3, GABBR2, GAL3ST4, GALNT12, GBGT1, GFI1B, GJC3, GLS2, GLUL, GPC2, GPX4, GRIN3B, GSN, GTF3C4, GTF3C5, GUCY2D, GZMM, HACL1, HCN2, HIPK4, HSD17B6, HSPH1, ICE2, IFNK, IFT22, IKZF4, IL23A, ILF2, INCA1, ITGB3, ITPA, ITPKC, JMJD6, JTB, KCNAB3, KCNE3, KHDC4, KIF1C, KLF9, KMT2E, KRR1, LAMTOR4, LCN1, LCTL, LHFPL3, LHX6, LIPT2, LTBP4, LZTS3, MAFF, MAP3K10, MAP6, MCM7, MED22, METTL23, MFSD11, MGAT5B, MIDN, MIER2, MIP, MISP, MORN5, MRPS26, MRRF, MSS51, MXRA7, MYL10, MYL4, MYL6, MYMK, MYOZ1, MYOZ3, N4BP2L2, NABP2, NAP1L1, NDST1, NEU3, NEUROD4, NF1, NTNG2, NUDT13, NUMBL, NUP210L, OLFM1, OR6J1, ORC5, OXA1L, OXT, P4HA1, PALM, PAN2, PCBD1, PDE1B, PDGFRB, PDS5B, PFN1, PGLYRP3, PGLYRP4, PHF19, PHLDA1, PHLPP1, PKP2, PLA2G10, PLA2G6, PLAAT5, PLAU, PLD3, PLOD3, PLPPR3, PMEL, POFUT4, POLD3, POLR2E, POLRMT, PPP1R1A, PPP3CB, PRCD, PRIM1, PRMT5, PRSS57, PRX, PSEN2, PSMB11, PTGES3, PTGS1, PTPRA, PUS7, PVRIG, PYM1, RAB13, RAB5B, RALGDS, RBFOX3, RBM18, RBM22, RBMS2, RDH16, RELCH, REXO4, RGSL1, RINT1, RIT1, RNF126, RNF167, RNF169, RNF41, RORA, RPL7A, RPS14, RPS26, RXFP2, RXRA, S100A12, S100A13, S100A14, S100A2, S100A3, S100A4, S100A5, S100A6, S100A8, S100A9, SBNO2, SCGB3A1, SDR9C7, SEC14L1, SEC24C, SERPINE1, SERTAD1, SERTAD3, SETX, SGPL1, SHC2, SHKBP1, SLC12A9, SLC1A6, SLC22A8, SLC29A3, SLC2A6, SLC35F3, SLC39A1, SLC39A5, SLC4A11, SLC6A7, SLCO2B1, SMAD6, SMARCC2, SMIM3, SMOX, SNAPIN, SNRPA, SPACA9, SPMAP2, SPRYD4, SPTBN4, SRPK2, SRRT, SRSF2, SSC4D, ST6GALNAC1, ST6GALNAC2, STAG3, STAT2, STK11, STKLD1, STOM, SUOX, SURF1, SURF2, SURF4, SURF6, SYNPO, SYNPO2L, SYT10, TAF6, TARBP1, TCOF1, TEDDM1, TESPA1, THADA, TIMELESS, TMEM259, TNFRSF11A, TNRC6C, TPBGL, TPGS1, TRAF1, TRAPPC1, TRAPPC14, TRIM29, TRIM4, TRIM56, TRIP6, TTC9B, TTF1, TTLL11, UBAP2L, UBOX5, UNC5B, USP54, VCL, VGF, VPS13C, VPS16, VSIR, WDR18, XRRA1, YARS2, ZAR1L, ZBTB39, ZC3H10, ZCWPW1, ZKSCAN1, ZNF3, ZNF648, ZNHIT1, ZP3, ZSWIM8
Column: mmc8.xlsx-Luchuan_pig-Unnamed_14

Genes (429): AAGAB, ABCF1, ABHD16A, ACAD9, ACHE, ACKR5, ADAM20, ADAM21, ADCY6, ADRA1D, AGPS, AIF1, AJUBA, ALG2, ALS2, ANKRD52, ANKRD7, AOX1, APOF, APOM, ARF3, ARFGEF2, ARHGAP15, ARHGEF39, ASZ1, ATAT1, ATF1, ATG7, ATXN7L1, AVP, B3GLCT, BAG6, BAZ2A, BCAR1, BICD1, BLNK, BRCA2, BRD2, BSG, BTNL2, BZW1, C10orf105, C12orf75, C14orf93, C15orf61, C17orf113, C2CD3, C2CD4C, C2orf76, C5, C6orf15, CA9, CACNB1, CACNB3, CACUL1, CADM1, CAND2, CAPZA2, CASP3, CCDC107, CCDC174, CCHCR1, CCNJ, CCNT1, CD72, CDC34, CDK12, CDSN, CER1, CFAP97, CFDP1, CFTR, CHCHD4, CHRM2, CIMAP1D, CIMIP2B, CISD3, CLDN25, CLGN, CLK1, CNTROB, COA4, COL11A2, COL15A1, COL5A1, COQ10A, COX16, CPT1A, CREB3, CREB3L2, CSE1L, CWC25, CYP24A1, DAB2IP, DBH, DBI, DDAH2, DDN, DDR1, DDRGK1, DDX23, DDX27, DDX31, DDX39B, DEDD2, DGKI, DHH, DHX40, DHX58, DLEC1, DNAAF9, DNAJB13, DNM1L, DNTT, DOK5, DRC2, DZANK1, EFCAB12, EFCC1, ELF2, ENTPD1, EPHB4, EPOP, ERICH4, FAM194C, FAM221B, FBXL20, FBXO47, FGD4, FGD5, FGF22, FKBP11, FREM1, FSTL3, GABBR1, GABBR2, GAL, GBA2, GLS2, GNL1, GPANK1, GPX4, GPX5, GRIP2, GSN, GTF2H4, GTF3C4, GZMM, H1-8, HCN2, HDAC9, HLA-DOA, HLA-DOB, HLA-DRA, HNRNPA3, HRCT1, HSD17B6, HSD17B8, HSPB9, HSPH1, ICE2, IFT122, IL17A, IL17F, IL23A, IQCH, IRF2, ITPA, KAT14, KAT2A, KCNAB3, KCNB1, KCND2, KCNE3, KLF9, KMT2E, LASP1, LIPT2, LMBR1L, LRRC73, LSM2, LSM3, LSM8, LTA, LTB, LY6G5C, LY6G6C, LZTS3, MAFF, MAP4K2, MAP6, MBD4, MCCD1, MCM3, MED1, MED6, MEGF9, MELK, MEN1, MGARP, MGST2, MIER2, MIP, MISP, MKRN2, MKRN2OS, MLLT6, MOG, MPIG6B, MPP4, MRPL48, MRPS18B, MRPS26, MRRF, MSMP, MSX2, MTPN, N4BP2L2, NAA15, NABP2, NDUFC1, NFE2L2, NFIB, NFKBIL1, NIF3L1, NKIRAS2, NOTCH4, NPR2, NT5C2, NXPE4, OLFM1, OPALIN, OR10C1, OR10P1, OR2S2, OR6C2, ORC2, OSBPL6, OVOL2, OXT, P4HA3, PAAF1, PALM, PAN2, PAX5, PCGF2, PDS5B, PFDN4, PGLYRP3, PGLYRP4, PGM2L1, PIK3AP1, PIP4K2B, PKP2, PLA2G6, PLAAT5, PLPPR3, PLXDC1, POLD3, POLH, POLR1C, POLR1H, POLR2E, POLR3B, POLR3F, POLRMT, PPIL3, PPME1, PPP1R10, PPP1R11, PREX1, PRIM1, PRIMPOL, PRMT5, PRR11, PRR3, PRRC2A, PRSS57, PSEN2, PSMB11, PSMB3, PSMB8, PSMB9, PSMD5, PSORS1C2, PTGES3, PTGS1, PTPRA, PTRHD1, PUS7, QTMAN, RAB14, RAB5C, RAF1, RBBP9, RBM23, RBM45, RBMS2, RDH16, RECK, RGP1, RHEBL1, RHO, RING1, RINT1, RND1, RNF126, RNF39, RNF41, RORA, RPL19, RPL23, RPL32, RPP21, RUSC2, RXFP2, RXRA, RXRB, S100A12, S100A6, S100A8, S100A9, SAPCD1, SARDH, SBNO2, SDC3, SDR9C7, SEC61B, SF1, SFTA2, SGO2, SHC2, SIT1, SLC12A9, SLC22A8, SLC25A33, SLC25A4, SLC29A3, SLC39A5, SLC39A7, SLC44A3, SLC4A11, SLC6A6, SMAD3, SMAD6, SMARCC2, SMOX, SNX25, SPAAR, SPAG8, SPATA31F1, SPATS2L, SPMAP1, SPMAP2, SPMIP11, SPRYD4, SPSB1, SRCIN1, SRPK2, SRRT, ST7, STAC2, STAT2, STAU1, STOM, STRADB, SYT10, TAP1, TCF19, TCP11L2, TCTN3, TESK1, TGFBR1, THADA, TIMELESS, TJAP1, TLL2, TLN1, TM9SF3, TMCC1, TMEM201, TMEM237, TMEM40, TMEM43, TMPRSS12, TNF, TPGS1, TPM2, TRAPPC1, TRIM10, TRIM15, TRIM26, TRIM29, TRIM31, TRIM39, TRIM40, TRIP6, TSEN2, TTC28, TTLL11, TUBA1B, UBOX5, UCP2, UCP3, USP28, VARS1, VARS2, VGLL4, VPS16, VWA7, WNT10B, WNT2, XPC, XPO5, YARS2, YIPF3, ZAR1L, ZBTB34, ZBTB39, ZCCHC7, ZDHHC21, ZEB2, ZFP1, ZFP57, ZNF133, ZNF385C, ZNF518A, ZNFX1, ZW10
Column: mmc8.xlsx-Duroc_pig-Unnamed_14

Paper: PMC10881545
